Paper: PMC8083875
Source: Rummagene, which extracts columns of genes from supplementary tables. Genes are given as human symbols even where the study used another organism, and not in the table's order.

Column: Data_Sheet_4.XLSX-Table_S4-Symbol
Caption: A total of 1,796 target genes were predicted for the DE-miRNAs (Additional File 4: **Supplementary Table 4**)  The target mRNAs of the differentially expressed miRNAs  Click here for additional data file
Genes (1422): AADACL3, AARS1, ABCC12, ABCG4, ABHD14B, ABR, ACAA2, ACBD5, ACCSL, ACKR1, ACOT7, ACOX1, ACSBG2, ACSL4, ACSM5, ACTC1, ACTG1, ACVR2B, ADAM12, ADAM17, ADAM19, ADAM7, ADAMDEC1, ADAMTS5, ADAMTSL2, ADCY9, ADCYAP1R1, ADD1, ADGRF1, ADGRF4, ADGRG5, ADIPOQ, ADM, ADRA1A, AFAP1L1, AFM, AFP, AGFG1, AGR2, AHSA1, AICDA, AIFM2, AK3, AK5, AK8, AKAP11, AKAP3, AKR1D1, AKR1E2, AKTIP, ALCAM, ALDH1A1, ALDH1A2, ALDH1L2, ALDH5A1, ALDH6A1, ALG14, ALPL, ALS2, AMFR, AMOTL2, AMPD1, AMZ2, ANGPT4, ANGPTL5, ANKH, ANKRA2, ANKRD1, ANKRD29, ANKRD44, ANKRD52, ANKS4B, ANTXR2, ANXA3, AP1S3, AP3M1, AP4E1, APH1A, APOBEC3F, AQP4, AQP8, ARFGEF1, ARHGAP22, ARHGAP35, ARHGEF12, ARHGEF37, ARID2, ARID5B, ARL14EP, ARL16, ARMC10, ARNT, ARRB1, ARRDC3, ARSB, ASAH1, ASB9, ASF1B, ASGR1, ASIC1, ASTN1, ATAD1, ATE1, ATF3, ATF6, ATG12, ATG4A, ATG4B, ATG5, ATL1, ATP1B3, ATP2C1, ATP5F1B, ATP5PD, ATP6AP1, ATP6AP2, ATP6V0A2, ATP6V0B, ATP6V1B1, ATP6V1G3, ATP9A, ATRN, ATXN7L3, AUH, B3GALNT2, B3GNT3, B4GALT2, BACE2, BACH1, BAG2, BARX2, BBS9, BCAR1, BCKDHB, BCL2L12, BCL2L13, BCL2L14, BCS1L, BDH1, BGN, BHLHE40, BMP3, BMP4, BPIFB1, BRF2, BRIP1, BTF3L4, BTK, BUB1, BYSL, C1QA, C1QTNF7, C1R, C1S, C1orf50, C1orf94, C20orf202, C2CD2, C2orf78, C4BPA, C6orf58, C7, C8orf34, C9orf152, CA1, CA11, CA2, CA5A, CAB39, CAB39L, CADM3, CALHM3, CALN1, CAMK2A, CAMK2G, CAND1, CAP1, CAPN1, CAPN3, CAPN5, CAPN6, CAPN7, CARTPT, CASP3, CASP6, CASP7, CCDC122, CCDC126, CCDC22, CCDC42, CCDC63, CCDC93, CCL28, CCL7, CCNG1, CCNG2, CCNI, CCNL2, CCNQ, CD164, CD177, CD1E, CD2, CD200, CD274, CD40, CD44, CD53, CD69, CD72, CD79A, CDC73, CDCP1, CDH20, CDH5, CDH7, CDK1, CDK14, CDK3, CDK4, CDK7, CDKL3, CDKN1B, CDO1, CDV3, CDX1, CEACAM19, CELF1, CELF5, CENPN, CEP44, CERT1, CES4A, CES5A, CFAP161, CFAP20DC, CFAP52, CFAP57, CFAP61, CFL2, CHCT1, CHFR, CHI3L1, CHI3L2, CHORDC1, CHP1, CHRD, CHRNA1, CHRNA3, CHRNB3, CIAO3, CIB1, CIMIP4, CINP, CISD2, CLDND1, CLEC5A, CLTC, CLUL1, CLVS2, CMC1, CNGA2, CNMD, CNNM4, CNOT1, CNOT2, CNOT6L, COA7, COMMD1, COPRS, COPS5, COQ10B, COQ8A, CPA6, CPE, CPEB4, CPN1, CPNE9, CPO, CPQ, CPSF3, CPT1B, CRAT, CRBN, CREB1, CRELD1, CRIM1, CRIPTO, CRK, CRNKL1, CRYZL1, CSNK1D, CSRNP2, CST7, CTDSP1, CTHRC1, CTLA4, CTSS, CTTN, CTU2, CUEDC1, CUEDC2, CUL3, CXorf58, CYB5B, CYB5D1, CYBRD1, CYP24A1, CYP26B1, CYP27C1, CYP2B6, CYP2E1, CYP4B1, CYP4V2, CYP7B1, CYTH4, DAP3, DAPL1, DAPP1, DCAF11, DCAF13, DCAF7, DCST2, DCSTAMP, DCTN2, DCUN1D3, DDAH1, DDC, DDOST, DDR2, DDRGK1, DDX41, DDX59, DDX6, DEF6, DELE1, DENND5B, DFFA, DHRS7C, DHTKD1, DHX57, DHX58, DIS3L2, DKK1, DKK3, DLC1, DNAH7, DNAJB12, DNAJB4, DNAJB5, DNAJB6, DNAJC16, DNAJC27, DOK2, DOP1A, DPEP1, DPEP2, DPY19L2, DPYSL2, DRC1, DRC2, DRD2, DRG1, DRGX, DSEL, DSN1, DTX3, DUOXA1, DUSP10, DUSP29, DYDC2, DYM, DYNLL2, DYNLT1, DZANK1, DZIP1, ECH1, ECHDC3, ECRG4, EDEM3, EDNRB, EEF1G, EEF2, EEFSEC, EFCAB3, EFHB, EFNA5, EGLN1, EHF, EIF2S1, EIF3E, EIF3L, ELAPOR1, ELAVL3, ELF5, ELK4, ELOVL7, ELP1, EMC9, EMP1, EMP2, ENG, ENO2, ENPP1, ENPP3, ENTPD4, EPB42, ERAL1, ERC1, ERI3, ERLEC1, ERLIN2, ESCO2, ESRP1, ETFDH, ETS1, ETS2, ETV2, EXOC1L, EXOC3L1, EXOC6, EXOSC7, EXT1, F2R, FABP12, FADS1, FAIM2, FAM114A2, FAM117A, FAM161A, FAM168B, FAM187B, FAM217A, FAM3C, FAM91A1, FANK1, FBP2, FBXL20, FBXL5, FBXW11, FCGR1A, FCGR3A, FCHSD1, FGB, FGFR1OP2, FGG, FIBP, FIGN, FKBP6, FLOT1, FLT3, FMNL3, FMO3, FNIP2, FOXJ3, FOXO3, FOXRED2, FRS3, FTH1, FTO, FUCA2, FUNDC2, G2E3, GABRA5, GABRG2, GADD45B, GAL3ST4, GALK2, GALNT13, GALNT2, GAREM1, GATAD2B, GCA, GCDH, GCG, GCK, GCLC, GCM2, GDF3, GDI1, GDPD5, GET3, GFPT1, GFUS, GGCX, GHITM, GINS2, GJD2, GLRB, GLT6D1, GLYATL3, GM2A, GNAT3, GNB1, GNB4, GNL3, GNPAT, GNPDA2, GNPNAT1, GNPTAB, GORAB, GOSR1, GPA33, GPATCH8, GPBP1, GPCPD1, GPD1, GPD1L, GPM6A, GPR137, GPRC5A, GPS2, GPT2, GRAMD1B, GRHL2, GRHPR, GRIA2, GRIPAP1, GRK5, GRPEL1, GRXCR2, GSDMA, GSG1, GSK3B, GSTA4, GSTM3, GTF2F2, GXYLT1, GYG1, GYS1, HACD1, HACL2, HADHA, HAGH, HARS2, HBEGF, HBM, HBP1, HDAC1, HDAC3, HDGFL3, HEBP2, HELLS, HEMK1, HEPACAM2, HEPH, HHIPL2, HHLA2, HIF1AN, HIP1, HIPK3, HK3, HLA-DOB, HLTF, HMGCLL1, HMGCR, HNF4A, HNRNPH1, HNRNPLL, HOOK3, HOXC6, HPS3, HSD11B1, HSDL1, HSDL2, HSPA9, HSPBP1, HTR2C, HUS1, HYCC1, HYOU1, ID3, IDH1, IDH3A, IDNK, IDO1, IFI30, IFI44, IFI44L, IFIT1, IFNAR1, IFNG, IFNGR2, IFRD1, IFT140, IFT38, IFT54, IFT74, IFT88, IGSF1, IKBIP, IKZF2, IL17A, IL17F, IL18R1, IL19, IL1B, IL1RAPL2, IL33, IL34, IL36RN, IL38, IL6ST, ILKAP, INPP5F, INTS14, IQGAP2, IRAG1, IRF4, ISG20L2, ITGA10, ITGA3, ITGA6, ITGA9, ITIH1, ITIH4, JAM3, JMJD8, JUP, KANSL3, KCMF1, KCNH8, KCNJ8, KCNU1, KCTD20, KDELR3, KDM1A, KDM3B, KDM8, KIAA1328, KIF14, KIF22, KIF2C, KIN, KIRREL3, KLF10, KLF17, KLF3, KLHL12, KLHL2, KLHL24, KLHL25, KLHL27, KLK5, KLK6, KPLCE, KPNA2, KPNA3, KPRP, KRT15, KRT25, KRT40, LAMC1, LAMP5, LANCL1, LAPTM4A, LAPTM5, LASP1, LCN2, LEMD2, LEMD3, LETMD1, LGALS4, LHX3, LHX8, LIMK2, LIPA, LIPG, LIPI, LIPN, LMBR1L, LMCD1, LMNB1, LNX2, LOXL2, LPAR2, LPCAT2, LPGAT1, LPIN2, LPO, LRBA, LRCH3, LRP10, LRP6, LRPAP1, LRRC1, LRRC19, LRRC2, LRRC23, LRRC63, LSM14B, LTA4H, LTF, LURAP1L, LUZP1, LVRN, LY6G6D, LYPD4, LYPD6, LYST, MAB21L3, MACROH2A1, MADCAM1, MAGT1, MAL2, MAP3K2, MAP3K5, MAPDA, MAPK1IP1L, MAPK3, MAPK6, MAPKAPK5, MAPRE2, MARF1, MASP1, MAT2A, MAT2B, MATN2, MB21D2, MBNL1, MBTPS1, MCCC2, MCFD2, MCL1, MCM3AP, MCM9, MCUB, MDH1B, MECP2, MED13L, MED22, MEF2C, MEIS1, MEIS2, MEIS3, MELK, MEOX1, MEST, METAP1, METAP1D, METTL17, MFAP2, MFAP4, MFAP5, MFNG, MFSD6, MGARP, MGAT5, MGST3, MICU1, MICU2, MIEF1, MIOS, MITF, MKKS, MKRN2, MLF1, MLH1, MLIP, MLST8, MMP1, MMP13, MMP16, MMP24, MMP3, MOB3B, MOSPD2, MOXD1, MPZL2, MRC1, MRPL32, MRPL38, MRPL39, MRPL47, MRPS11, MRPS18B, MRPS22, MRPS23, MRPS30, MS4A5, MTCH2, MTHFSD, MTMR6, MTPAP, MTRF1, MTX3, MVB12B, MYEF2, MYL10, MYL12B, MYO1A, MYO1D, NAAA, NAB1, NABP1, NACC2, NADK, NAGK, NAIF1, NCBP1, NCF2, NCF4, NCSTN, NDC80, NDST1, NDUFA3, NDUFAF5, NDUFB6, NECAP2, NEDD4L, NEDD9, NEK11, NEK3, NEK6, NELFCD, NEO1, NEURL1, NFAM1, NFATC3, NFE2, NFKBIA, NFKBIZ, NHLRC2, NHLRC3, NIPAL2, NIPAL3, NKAIN1, NKAIN3, NKIRAS1, NMBR, NME1-NME2, NME8, NOL7, NOX1, NPEPPS, NPHS2, NPPB, NR3C1, NRP2, NRSN2, NTMT2, NTS, NUB1, NUBP1, NUP214, NUP50, NUP58, NUS1, NUSAP1, NXPE4, OCEL1, OGDH, OLFML3, OLR1, OOEP, OPA1, OR5BS1, ORAI3, ORC3, OSBPL11, OSBPL8, OTOP1, OTUB1, OTX2, OVGP1, OXSM, PAAF1, PABPC4, PAK2, PALB2, PAMR1, PANK3, PANX3, PARP11, PARP14, PARP2, PAX8, PBK, PCCA, PCID2, PCNX4, PCYOX1, PDCD1LG2, PDE12, PDE1A, PDE7A, PDGFD, PDGFRA, PDIA6, PDK4, PDPK1, PDSS2, PDZK1IP1, PEA15, PEX10, PEX13, PEX3, PFKFB1, PFKL, PGAM5, PGAP3, PGC, PGM5, PHAF1, PHC3, PHF1, PHF12, PHF6, PHF7, PHYHIP, PHYHIPL, PI15, PICALM, PIERCE2, PIGA, PIGG, PIGH, PIGK, PIGO, PIGS, PIGU, PIH1D1, PIK3AP1, PIK3C2A, PIK3R1, PIP4K2B, PIP4K2C, PITPNM3, PITX2, PJA2, PKM, PKN1, PLA2G2D, PLA2G2F, PLA2G3, PLA2G4D, PLAU, PLCB4, PLD2, PLEKHA1, PLEKHG7, PLEKHH2, PLK1, PLPPR4, PLS1, PLXDC2, PM20D1, PML, PMPCA, PNLIPRP2, PNOC, POC1A, POLR1C, PON3, POP5, POU2AF1, PPIE, PPM1H, PPP1CA, PPP1R16B, PPP1R3C, PPP2R5C, PPP3CA, PRAME, PREPL, PREX2, PRKAA2, PRKACA, PRKAG2, PRKAR1A, PRKAR2A, PRKCG, PRKD2, PRMT1, PRMT2, PROC, PRODH2, PROP1, PRPF19, PRPF8, PRR32, PRRG1, PRSS58, PRXL2B, PSAP, PSMB1, PSMB5, PSMB8, PSMB9, PSMC3, PSMD11, PSMD14, PSMD5, PSME2, PSMF1, PSMG2, PSTPIP2, PTCD3, PTDSS1, PTGR3, PTP4A2, PTPRB, PUS1, PYM1, R3HDM4, RAB14, RAB22A, RAB5A, RAB7A, RAB7B, RABEPK, RABGAP1L, RACK1, RAD23B, RAD51AP2, RAD52, RANBP1, RAP1GAP2, RARS2, RASGRP1, RASGRP2, RASL10B, RBBP4, RBBP7, RBM10, RBM11, RBM43, RBM46, RCAN3, RDH11, RDH5, REEP1, REEP3, REEP5, REEP6, RETREG1, RFC2, RFC3, RFX7, RGL3, RGP1, RGS19, RGS2, RGS4, RGS7BP, RHAG, RHBDD1, RHEBL1, RHNO1, RIBC2, RIMS3, RIOK2, RIPK1, RMND5A, RND1, RNF11, RNF121, RNF144B, RNF145, RNF150, RNF167, RNF170, RNMT, RORA, RPAP2, RPP40, RPS5, RSAD1, RTP2, RTP4, RUBCNL, RXFP2, SAR1A, SARAF, SASS6, SCD, SCN3B, SCRN1, SCYL1, SCYL3, SDF2, SDF2L1, SDF4, SDHAF2, SDHB, SDS, SEC23B, SEC31B, SEC61A1, SEMA3C, SEMA4G, SEPHS1, SEPTIN11, SERBP1, SERINC3, SERINC5, SERPINA7, SERPINB10, SERPINB11, SERPINB12, SERPINB7, SERPINI1, SESN3, SF3B3, SFXN1, SGCB, SGK1, SH2D3C, SH2D4B, SH3GL2, SHF, SHOC2, SHPRH, SIAE, SIRT3, SIX2, SLA, SLAMF7, SLC10A4, SLC10A7, SLC13A1, SLC13A5, SLC18A1, SLC1A2, SLC22A5, SLC22A6, SLC25A15, SLC25A17, SLC25A20, SLC25A27, SLC25A33, SLC26A4, SLC28A3, SLC29A1, SLC2A3, SLC2A5, SLC30A2, SLC35B1, SLC35C1, SLC35D1, SLC35F6, SLC37A4, SLC38A4, SLC38A5, SLC41A2, SLC43A1, SLC44A3, SLC50A1, SLC6A15, SLC71A2, SLC7A10, SLC9A9, SMAD9, SMARCC2, SMG5, SMG6, SMIM33, SNAP25, SNAPC3, SNRPN, SNTG1, SNX27, SNX5, SOX5, SPATA16, SPATA17, SPATA19, SPATA2L, SPATA6L, SPIN1, SPINDOC, SPMAP2, SPMIP4, SPMIP9, SPOCK1, SPOPL, SPPL3, SPR, SPTLC3, SRFBP1, SRP54, SSR1, SSR3, SSR4, SST, SSX2IP, ST18, ST3GAL1, ST3GAL6, STAG2, STAM, STAR, STARD3, STARD6, STAT1, STAT2, STAT3, STEAP4, STK17A, STK32A, STK39, STK4, STOML2, STON2, STPG1, STRADA, STUB1, STX4, STX8, STXBP2, STXBP3, SUCNR1, SULF2, SUMF1, SUN5, SUPT20H, SYDE2, SYK, SYNDIG1, SYNDIG1L, SYNPO2, SYT11, SYTL3, SZT2, TAB1, TAB3, TACSTD2, TAF13, TAF1A, TAPT1, TASP1, TAX1BP1, TBC1D21, TBL1XR1, TBPL2, TBX18, TCEA1, TCF12, TCFL5, TCN2, TDRKH, TEF, TEKTL1, TENT4A, TES, TESMIN, TEX11, TEX36, TEX46, TEX50, TFAP2D, TGDS, TGFBR3, TGM6, THEM5, THEM6, THG1L, THNSL2, THRAP3, THTPA, TIA1, TIMM44, TIMP3, TIPARP, TKTL1, TLE7, TM4SF18, TM9SF4, TMBIM1, TMBIM6, TMCO1, TMED1, TMEM135, TMEM164, TMEM165, TMEM171, TMEM176A, TMEM207, TMEM231, TMEM244, TMEM52B, TMEM61, TMEM69, TMEM86A, TMPRSS11D, TMPRSS3, TMPRSS4, TMX1, TNFAIP6, TNFRSF21, TNFRSF8, TNPO3, TOP2B, TOPBP1, TOR1AIP2, TOR2A, TP73, TPD52, TPGS1, TPMT, TPP1, TPRKB, TRAF1, TRAF6, TRAFD1, TRAM2, TRAPPC9, TRAT1, TRIM15, TRIM39, TRIM4, TRIM50, TRIM58, TRIM63, TRIML1, TRIP13, TRMO, TRMT61A, TRNT1, TRPA1, TRPT1, TRPV2, TSN, TSPAN3, TSPAN31, TSPO, TTC34, TTC39A, TTC39B, TTPAL, TUBA8, TUBAL3, TUBGCP4, TVP23A, TXNDC11, TXNIP, TYRP1, UACA, UBA1, UBA7, UBAC1, UBALD2, UBE2B, UBE2E1, UBE2J1, UBE2R2, UBE2T, UBE2Z, UBE3B, UBE4A, UBTD1, UCK1, UCKL1, UFM1, UGT1A1, UMOD, UNC13B, UPK2, UPK3A, USP14, USP24, USP38, USP4, USP5, USP9X, UTP6, VAT1L, VAX2, VDAC2, VGLL1, VIP, VNN1, VPS18, VSIG2, VTI1B, VWA3A, VWA5A, WDPCP, WDR11, WDR12, WDR19, WDR41, WDR72, WFDC8, WNT5A, WNT5B, WRAP73, WWTR1, XAF1, XCL1, XRCC4, YAP1, YBEY, YEATS2, YIPF6, ZC2HC1B, ZC3H11D, ZCCHC24, ZDHHC13, ZDHHC20, ZDHHC23, ZDHHC4, ZDHHC6, ZFAND5, ZFPM2, ZFYVE9, ZIC4, ZMYND11, ZMYND12, ZNF207, ZNF248, ZNF268, ZNF282, ZNF333, ZNF385D, ZNF410, ZNF432, ZNF536, ZNF618, ZNF689, ZNFX1, ZNRD2
